Source: Rummagene, which extracts columns of genes from supplementary tables. Genes are given as human symbols even where the study used another organism, and not in the table's order.

Genes (9): PRMT3, PRMT9, PRMT7, PRMT8, PRMT5, PRMT1, CARM1, PRMT2, PRMT6
Column: v319.xml-Table_1-Gene

Paper: PMC9971360
